Paper: PMC5428780
Source: Rummagene, which extracts columns of genes from supplementary tables. Genes are given as human symbols even where the study used another organism, and not in the table's order.

Column: 41598_2017_Article_617.nxml--Gene_name
Caption: marker-trait associations involving 9 ILP markers for ten salt stress traits were detected (Table **4**)  Association information on ILP marker-traits related to salt stressRPHC1C2C3C4C5C6C7C8C9
Genes (7): C4A C7 C3 C2 C5 C6 C9
